Paper: PMC9085828 (part 1 of 2)
Source: Rummagene, which extracts columns of genes from supplementary tables. Genes are given as human symbols even where the study used another organism, and not in the table's order.

Column: 41467_2022_30299_MOESM3_ESM.xlsx-Fig_5_6a_c-Gene_region
Caption: post-transcriptional deamination of adenosine to inosine in double-stranded RNA is catalyzed by the ADAR family3,3**2**  Dataset2
Genes (1866): AAK1, AAMP, AARD, ABCA1, ABCB10, ABCC1, ABI1, ABL1, ABL2, ABRAXAS2, ACAD10, ACAP2, ACOT11, ACOX3, ACTB, ACTN1, ACTN4, ACTR1A, ACVR1, ACYP2, ADA2, ADAM8, ADAM9, ADAMTS18, ADAP2, ADCY9, ADD1, ADK, ADNP, ADNP2, ADPGK, ADRA1B, ADSS2, AFF1, AFF4, AFG1L, AGAP1, AGFG1, AGO2, AGO4, AGPAT3, AGTPBP1, AHCY, AHCYL2, AK3, AKAP10, AKAP12, AKAP13, AKAP9, AKIRIN2, AKR7A2, AKT3, ALDH7A1, ALX4, AMBRA1, AMD1, ANAPC16, ANAPC5, ANGPTL4, ANK3, ANKDD1A, ANKH, ANKLE2, ANKRD11, ANKRD13D, ANKRD17, ANKRD36C, ANKRD44, ANKS1A, ANP32B, AOAH, AP1B1, AP1S3, AP3D1, AP3M1, AP4M1, AP5S1, APBB1IP, APBB2, APOBEC3C, APOL1, APOL3, APOL6, APOLD1, APP, APPBP2, APTX, ARF1, ARF4, ARFGAP3, ARGLU1, ARHGAP12, ARHGAP17, ARHGAP22, ARHGAP28, ARHGAP29, ARHGAP30, ARHGEF10L, ARHGEF2, ARHGEF7, ARID1A, ARID1B, ARID2, ARID3A, ARID3B, ARID4B, ARID5B, ARIH1, ARIH2, ARK2N, ARL13B, ARL15, ARL16, ARL5B, ARMC1, ARMH3, ARMH4, ARPC2, ARRB1, ARRDC5, ARSD, ASAP1, ASB3, ASH1L, ASPH, ASS1, ASXL1, ATAD1, ATAD2, ATAD5, ATE1, ATF2, ATF6B, ATG5, ATG7, ATM, ATP11B, ATP2A1, ATP2A2, ATP2A3, ATP2C1, ATP5F1C, ATP6V0A2, ATP6V1E2, ATP8B1, ATR, ATXN1, ATXN2, ATXN3, AURKA, AVL9, AZIN1, B3GNT3, B4GALT5, BABAM2, BACE2, BAZ1B, BBS4, BCAR3, BCAS3, BCKDHB, BCL2, BCL2L1, BCL2L13, BCL3, BCR, BDH1, BICD1, BICRAL, BIRC6, BLM, BLVRB, BMERB1, BMP2K, BMPR2, BNC2, BPTF, BRCA2, BRIP1, BRIX1, BTBD10, BTBD9, BTF3L4, BTN3A2, BUD23, C11orf58, C19orf25, C1RL, C2, C22orf23, C3orf62, C5orf24, C6orf62, C6orf89, C9orf78, CAB39, CABP4, CACNA2D1, CACNA2D3, CACNB2, CACUL1, CAMK1D, CAMKMT, CAMSAP2, CAMTA1, CAPN15, CAPZB, CARD11, CARD14, CARM1, CARNMT1, CARS2, CAST, CATSPER2, CATSPERB, CAVIN1, CBFA2T2, CBFB, CBL, CBLC, CBY1, CCAR1, CCDC138, CCDC171, CCDC30, CCDC40, CCDC57, CCDC66, CCDC69, CCDC80, CCDC90B, CCDC92, CCDC97, CCND3, CCNI, CCT2, CD109, CD247, CD300A, CD44, CD53, CD74, CD9, CDC27, CDC37L1, CDC42BPA, CDC42BPB, CDC42EP5, CDC42SE2, CDH1, CDH11, CDH3, CDIP1, CDK13, CDK14, CDK17, CDK19, CDK5RAP1, CDKAL1, CEBPZOS, CECR2, CELF1, CELF2, CELSR1, CEP164, CEP295, CEP57L1, CERK, CFAP92, CFDP1, CFLAR, CHD6, CHD9, CHFR, CHPT1, CHRM3, CHST11, CHST15, CHST3, CIAO1, CIITA, CISD2, CLASP1, CLASP2, CLASRP, CLCC1, CLEC16A, CLIC2, CLIC4, CLINT1, CLIP1, CLMN, CLN5, CLNS1A, CLSTN1, CLTC, CLYBL, CMIP, CMTM4, CMTM8, CMYA5, CNKSR1, CNOT2, CNTNAP2, COL18A1, COL27A1, COL4A1, COL4A2, COL5A2, COL6A2, COL8A1, COMMD10, COMT, COP1, COQ6, COX20, COX6B2, CPEB3, CPEB4, CPM, CPSF1, CRACDL, CREB3L2, CREBBP, CRISPLD2, CRK, CRYBG1, CSDE1, CSF3R, CSGALNACT1, CSNK1A1, CSNK1G1, CSNK2A1, CSPP1, CSRNP3, CSTPP1, CTBP2, CTDSPL, CTDSPL2, CTIF, CTNNA1, CTNS, CTSB, CTSS, CTSZ, CUX1, CWF19L1, CYB561, CYBA, CYP20A1, CYP2S1, CYRIB, CYTH1, CYTH3, CYTH4, DAG1, DAP3, DAPK1, DAPP1, DCAF10, DCAF4, DCAF7, DCLRE1C, DCTN5, DDHD1, DDI2, DDX51, DEF6, DENND1A, DENND1B, DENND2A, DENND2B, DENND4A, DENND5B, DENND6A, DEPTOR, DESI2, DGKH, DHTKD1, DIAPH2, DIP2B, DLC1, DLG1, DLGAP1, DMC1, DMXL1, DMXL2, DNAAF5, DNAAF9, DNAH17, DNAJC5, DNM1, DNM2, DOCK1, DOCK10, DOCK11, DOCK5, DOCK8, DOP1B, DOT1L, DPY30, DPYSL3, DRC8, DRC9, DSCAML1, DSG3, DSN1, DTNB, DUSP16, E2F3, EARS2, EBF1, ECE1, ECPAS, EDC3, EDEM2, EEF1D, EFCAB13, EFNA5, EHMT1, EHMT2, EIF2AK2, EIF2B3, EIF2S3, EIF3A, EIF3I, EIF3K, EIF4EBP1, EIF4ENIF1, EIF4G1, EIF4G3, ELAPOR1, ELAVL1, ELF1, ELF4, ELMO1, ELMO2, ELOVL5, EMB, EMC3, EML2, EMP1, ENAH, ENOSF1, ENOX2, ENSA, EP300, EPB41L2, EPC1, EPCAM, EPHB2, EPHB3, EPN2, EPRS1, EPS15, EPS8, EPSTI1, ERC1, ERCC3, ERO1B, ERRFI1, ESRP1, ESYT2, ETV6, EVA1C, EVI5, EXD3, EXOC4, EXOSC2, EXT1, EZH1, EZH2, F2R, FAAH2, FAF1, FAM13B, FAM149B1, FAM168A, FAM168B, FAM178B, FAM193A, FAM193B, FAM216A, FAM222B, FAM228B, FANCI, FANCL, FAR1, FARP1, FAT4, FAXDC2, FBLIM1, FBXL17, FBXL20, FBXL7, FBXL8, FBXO11, FBXO42, FBXW11, FCHO2, FCHSD2, FCRL5, FDPS, FGD4, FGFR1OP2, FGFR2, FGR, FHIT, FLNB, FLOT1, FLT1, FMNL2, FN1, FNBP1, FNBP1L, FNBP4, FNDC3A, FNDC3B, FOSL1, FOSL2, FOXJ3, FOXK1, FOXK2, FOXN3, FOXO1, FOXO3, FRMD4A, FRMD4B, FRMD5, FRS2, FTH1, FTL, FTO, FUT8, FYB1, FYN, GAB1, GABBR1, GABPB1, GABPB2, GABRB3, GABRG3, GALNT11, GALNT17, GAPVD1, GARIN1A, GART, GATAD1, GATAD2B, GATD1, GBF1, GCNT1, GCNT2, GDPD3, GEM, GFOD1, GGA1, GGA3, GIGYF2, GINM1, GIPC1, GK5, GKAP1, GLCCI1, GLG1, GLIPR2, GLMN, GLTP, GMPPB, GNAL, GNAQ, GNB1, GNB4, GNG5, GNG7, GNPAT, GOLGA1, GOLGA3, GOLGA4, GOLM1, GOLM2, GOLPH3, GOLPH3L, GORASP2, GPBP1, GPBP1L1, GPC6, GPCPD1, GPLD1, GPR132, GPR155, GPRC5A, GPRC5B, GPSM2, GPT2, GPX3, GPX4, GRAMD1A, GRHL1, GRHL2, GRIPAP1, GRK4, GRK5, GRPEL2, GRTP1, GSK3B, GSN, GSR, GSTO2, GTF2H1, GTF2IRD1, GTF3C5, GXYLT2, GYS1, H3-3B, H6PD, HAAO, HACL1, HAUS2, HCK, HDAC5, HDGFL3, HEATR5B, HECTD4, HEG1, HELZ, HERC4, HEXD, HGSNAT, HHAT, HIF1A, HIP1, HIPK2, HIVEP3, HK1, HLA-E, HM13, HMBOX1, HMGXB3, HNRNPC, HNRNPLL, HNRNPM, HNRNPUL1, HOMER2, HOOK3, HPRT1, HPS4, HRH2, HSD17B12, HSH2D, HSPA4, HTRA4, HVCN1, IARS1, ICAM2, ICE2, IDE, IDH2, IDH3A, IFI44L, IFIT3, IFNAR1, IFNGR2, IGF1R, IGF2BP2, IGF2R, IGFBP7, IKZF3, IL12RB2, IL17RC, IL4R, IL6R, IL7, IMMP2L, IMMT, IMPACT, ING5, INIP, INO80, INPP4A, INPP5D, INSR, INTS11, INVS, IPMK, IPO9, IPPK, IQANK1, IQCB1, IQGAP1, IQGAP3, IREB2, ISG20L2, ITCH, ITFG1, ITGAD, ITGAL, ITGAX, ITGB1, ITGB5, ITPR2, ITPR3, ITPRIP, JADE1, JAK1, JAK3, JARID2, JAZF1, JDP2, JMJD1C, JPH2, KALRN, KANK1, KANSL1, KANSL3, KAT6A, KAT6B, KAZN, KBTBD4, KCMF1, KCNB2, KCNMA1, KCNQ5, KCTD13, KCTD20, KCTD5, KDM1B, KDM2A, KDM2B, KDM4B, KDM6A, KHDC4, KHDRBS1, KIAA0232, KIAA0319L, KIAA1217, KIAA1328, KIAA1549, KIAA1614, KIAA1671, KIF13A, KIF18B, KIF1B, KIF21B, KIF26B, KIF3C, KIFC3, KLHDC4, KLHL22, KLHL24, KLHL42, KLHL8, KLRD1, KLRG2, KMT2C, KMT2E, KMT5B, KPNA1, KPNA4, KPNA6, KPNB1, KRT19, KRT7, LAIR1, LAPTM4A, LARGE1, LARP4, LARS1, LASP1, LATS1, LAX1, LCMT1, LCP2, LDB2, LDLRAD4, LEO1, LGALS1, LGR4, LIMK2, LIMS1, LITAF, LMNA, LOXL3, LPGAT1, LPP, LRBA, LRCH3, LRP5, LRRC19, LRRC58, LRRFIP1, LRRFIP2, LSM14A, LTBP1, LTBP2, LUC7L, LUC7L3, LVRN, LYN, LYPLA1, LYRM2, LYST, MACF1, MAFK, MAGT1, MAML2, MAML3, MAN2B1, MANBA, MAP3K13, MAP3K14, MAP3K5, MAP4, MAP4K5, MAP7, MAPK1, MAPK1IP1L, MAPK6, MAPK8, MAPK8IP3, MAPKAP1, MARCHF5, MARK3, MARK4, MARS1, MAST4, MASTL, MAX, MBD5, MBNL1, MBOAT1, MBTD1, MCC, MCM4, MCU, MCUR1, MDFIC, MDM2, MEAK7, MECOM, MECP2, MED13, MED13L, MED22, MEF2A, MEI1, MEIS3, MELTF, MEMO1, MERTK, METTL22, METTL27, METTL2B, MFGE8, MFSD11, MFSD8, MGAT4C, MGME1, MIA2, MICAL3, MICALL1, MICOS10, MICU1, MIEF1, MIS18BP1, MKLN1, MKRN1, MLLT10, MLLT6, MLXIP, MMRN2, MOB3A, MON2, MORC3, MPHOSPH8, MPHOSPH9, MPPE1, MRAP, MRC2, MROH1, MRPL30, MRPL48, MRPS10, MRTFA, MRTFB, MRTO4, MS4A7, MSI2, MSL2, MTA1, MTA3, MTBP, MTDH, MTFMT, MTHFD1L, MTO1, MTR, MTRFR, MTSS1, MTSS2, MX2, MYCBP2, MYH14, MYH9, MYL6, MYO10, MYO15B, MYO19, MYO1C, MYO1D, MYO1E, MYO1F, MYO5A, MYO9B, N4BP1, N4BP2L2, NAA40, NAAA, NABP2, NADK, NALCN, NALF1, NASP, NAV2, NBEA, NBEAL1, NBPF15, NCAPG2, NCK1, NCKAP5, NCMAP, NCOA1, NCOA3, NCOA7, NCOR2, NCR3LG1, NDFIP1, NDRG1, NDST1, NDUFAF6, NDUFS4, NDUFV3, NECTIN2, NEMF, NF1, NFAT5, NFATC3, NFIB, NFKB1, NFX1, NHS, NHSL1, NIBAN1, NIM1K, NINL, NIPAL2, NIPAL3, NIPSNAP2, NKRF, NLGN3, NLK, NLRC3, NLRP1, NMT1, NOL10, NOL9, NOP58, NOTCH2, NOTCH3, NPAS2, NR2C2, NRF1, NRG1, NSD1, NSD2, NSD3, NSMCE2, NSUN3, NSUN4, NSUN6, NT5C2, NT5DC3, NTAQ1, NTN1, NUCKS1, NUMB, NUP153, NUP155, NUP62, NUP88, NUPR1, NUTM2G, NXN, NXPE3, OGA, OLA1, OPHN1, OPTN, ORAI2, ORC2, ORC3, OSBPL3, OSBPL5, OXT, P2RX1, P2RX4, PABIR3, PACC1, PACS1, PADI2, PAFAH1B1, PAFAH1B2, PAG1, PAICS, PAK2, PAK4, PALLD, PALM2AKAP2, PALMD, PANK2, PAPOLA, PAPSS1, PARD3, PARN, PARP9, PARVA, PATJ, PBRM1, PBX1, PBX4, PCBD2, PCED1B, PCGF3, PCMTD1, PCNX2, PCSK5, PCSK7, PCYT1A, PDE7A, PDE8A, PDGFRB, PDK1, PDLIM5, PDLIM7, PDS5A, PDSS1, PDXK, PEAK1, PEX13, PFKFB3, PFKP, PFN1, PGPEP1, PGS1, PHACTR1, PHACTR4, PHAF1, PHAX, PHC3, PHF11, PHF14, PHF20, PHF21A, PHF3, PHF8, PHKB, PHLDB2, PHLPP1, PHTF1, PHTF2, PHYKPL, PI4KA, PIAS1, PIBF1, PICALM, PIGL, PIGM, PIGU, PIGZ, PIK3C2A, PIK3C2B, PIK3CB, PIK3CD, PIP5K1A, PITPNB, PITPNC1, PITPNM2, PKD1L1, PKD2, PKM, PKNOX1, PLAA, PLAUR, PLBD2, PLCB1, PLCG2, PLD1, PLD3, PLEKHA2, PLEKHA7, PLEKHG1, PLEKHG3, PLS3, PLSCR1, PLSCR4, PLXDC1, PLXDC2, PLXNA3, PLXNC1, PML, PMS1, POC1B, POFUT3, POGZ, POLA1, POLB, POLE2, POLH, POLR1E, POLR2J3, POLR3A, PPFIBP1, PPHLN1, PPIG, PPIL6, PPM1H, PPP1R12A, PPP1R12B, PPP1R13B, PPP1R13L, PPP1R2, PPP1R21, PPP1R37, PPP2R2A, PPP2R2B, PPP2R2D, PPP2R5C, PPP2R5E, PPP3CA, PPP3CB, PPP4R3A, PPP4R3B, PPP6R2, PPP6R3, PPTC7, PRAM1, PRICKLE1, PRIM2, PRKAR2A, PRKCB, PRKCE, PRKCH, PRKCQ, PRKD2, PRKDC, PRKRIP1, PRKX, PRMT3, PROSER3, PRPF38A, PRPSAP1, PRR11, PRR14L, PRRC2B, PRRX1, PRXL2A, PSMA5, PSMB7, PSMD1, PSMD12, PSME3IP1, PSME4, PSPC1, PTAFR, PTBP2, PTEN, PTGIS, PTK2, PTK2B, PTP4A2, PTPMT1, PTPN12, PTPN13, PTPN14, PTPRA, PTPRB, PTPRF, PTPRJ, PTPRK, PTPRM, PTPRS, PUM1, PUM2, PUS1, PWWP2A, PXDN, QRICH2, QSER1, QTRT2, R3HDM2, RAB10, RAB11FIP1, RAB11FIP3, RAB1A, RAB22A, RAB27A, RAB2A, RAB2B, RAB30, RAB35, RAB37, RAB5A, RAB6A, RAB7A, RAB8B, RABEP1, RABEPK, RABGAP1L, RAC1, RAD51B, RAD51D, RAD54B, RAF1, RAI14, RALGAPA1, RAP1B, RAP1GAP2, RAPGEF1, RAPGEF5, RAPH1, RARS2, RASA2, RASGEF1B, RASGRP3, RASSF2, RB1, RB1CC1, RBBP4, RBFOX1, RBFOX2, RBL1, RBM14, RBM20, RBM25, RBM3, RBM39, RBM4, RBM47, RBM5, RBM6, RBM8A, RBMS2, RBP5, RBPJ, RBPMS, RC3H1, RC3H2, RCAN1, RCBTB1, RCL1, RCOR1, RCOR3, RDX, REEP3, RELB, REPS1, RERE, RFC2, RFC4, RFX1, RFX3, RHBDD1, RHBDD2, RHBDF2, RHD, RHEX, RHOA, RHOT1, RIN2, RINT1, RIPK1, RIPOR2, RMC1, RNASEH2B, RNF111, RNF114, RNF115, RNF122, RNF123, RNF144B, RNF149, RNF169, RNF216, RNF4, RNGTT, RNPEP, RNPS1, ROBO1, ROCK2, ROR2, RORA, RPA1, RPL23, RPL23A, RPL24, RPL7L1, RPLP1, RPP38, RPRD1A, RPRD1B, RPRD2, RPS19, RPS20, RPS6KC1, RPSA, RREB1, RRM2, RRP7A, RSBN1L, RSF1, RSL1D1, RSPH9, RSU1, RTCA, RTN3, RUFY1, RUFY2, RUFY3, RUNX1, RXFP1, S100A2, S100PBP, S1PR3, SACM1L, SACS, SAMD3, SAMD8, SAMHD1, SAMSN1, SANBR, SARS1, SASH1, SBF2, SCAF11, SCAF8, SCARB2, SCLT1, SCMH1, SCNM1, SDCCAG8, SDS, SEC11A, SEC22A, SEC24B, SEC24D, SEC31A, SEC61A1, SEC62, SEC63, SECISBP2L, SEL1L3, SEMA4B, SEMA4D, SENP2, SENP5, SENP6, SEPTIN10, SEPTIN2, SEPTIN6, SEPTIN9, SERBP1, SERHL2, SERINC1, SERPINE1, SERPINF1, SESN1, SETD2, SETDB1, SETDB2, SETX, SFI1, SFMBT2, SFPQ, SFSWAP, SGCD, SGF29, SH2B1, SH2B3, SH2D3C, SH2D4A, SH3BP2, SH3BP5, SH3PXD2B, SHANK2, SHC4, SHISA9, SHLD1, SHOC2, SHROOM3, SIGLEC1, SIK3, SIL1, SIMC1, SIPA1L1, SIRT1, SKA2, SKAP2, SLC13A4, SLC15A2, SLC16A10, SLC16A4, SLC20A2, SLC23A2, SLC25A12, SLC25A16, SLC25A29, SLC25A33, SLC25A36, SLC25A37, SLC25A43, SLC25A45, SLC26A1, SLC26A3, SLC2A14, SLC2A3, SLC35E1, SLC35E3, SLC35F3, SLC38A1, SLC38A12, SLC39A11, SLC39A14, SLC3A2, SLC43A2, SLC43A3, SLC49A4, SLC4A8, SLC52A1, SLC7A2, SLC7A6, SLC9B2, SLCO2B1, SLCO5A1, SLFN13, SLIT2, SLMAP, SMAD4, SMARCA2, SMARCA4, SMARCC1, SMC5, SMC6, SMG6, SMTNL1, SMURF1, SMURF2, SMYD3, SMYD4, SNAPC4, SND1, SNRNP200, SNRNP40, SNRNP48, SNRPA, SNTB2, SNTG2, SNU13, SNX1, SNX10, SNX24, SNX29, SNX3, SNX6, SOBP, SORBS2, SORBS3, SOS1, SOX6, SP3, SPAST, SPATA7, SPATC1, SPATS2, SPCS2, SPDYA, SPG11, SPG7, SPIDR, SPIN1, SPINDOC, SPN, SPPL3, SPSB1, SREBF2, SRGN, SRPK1, SRPK2, SRRM1, SRSF10, SRSF4, SSBP3, SSBP4, SSH2, SSR3, ST3GAL1, ST3GAL2, ST6GAL1, ST6GAL2, ST6GALNAC2, ST8SIA4, STAC2, STAG1, STAG2, STAM, STARD7, STAT3, STAT4, STAT5B, STAU1, STIL, STIM1, STK10, STK3, STK38, STK38L, STON2, STOX2, STRBP, STRN3, STRN4, STT3B, STX12, STX16, STX5, STXBP1, STXBP5, SUFU, SUGP2, SUGT1, SULT1A4, SUSD6, SVIL, SWAP70, SYCP3, SYK, SYMPK, SYNE2, SYNRG, TACO1, TAF1, TAF2, TAF8, TANC1, TANC2, TAOK1, TAOK3, TAPBP, TARBP1, TARS1, TASOR, TATDN1, TATDN3, TBC1D12, TBC1D14, TBC1D15, TBC1D16, TBC1D2, TBC1D22B, TBC1D31, TBC1D9B, TBCA, TBCB, TBK1, TBL1XR1, TBX1, TCEA1, TCF12, TCF7L1, TCF7L2, TCP11L2, TCTN2, TDG, TECPR2, TENT2, TEP1, TET3, TFCP2, TFDP1, TFDP2, TGFBR2, TGOLN2, TGS1, THEM4, THEM5, THEMIS2, THRA, TIA1, TIAL1, TIAM1, TIMP2, TLK1, TM7SF3, TMC4, TMCC1, TMEM120B, TMEM126A, TMEM131L, TMEM165, TMEM245, TMEM263, TMEM268, TMEM41B, TMEM51, TMEM63A, TMEM87A, TMEM91, TMOD2, TMPO, TMPRSS5, TMT1A, TMTC2, TNFRSF10A, TNFRSF14, TNFRSF19, TNFRSF1B, TNFSF10, TNIP2, TNK2, TNKS2, TNR, TNRC18, TNRC6A, TNRC6B, TNS3, TOGARAM1, TOM1L1, TOM1L2, TONSL, TOP6BL, TOR1AIP2, TOX, TPCN1, TPGS2, TPM4, TPST1, TPST2, TPTEP2-CSNK1E, TRA2A, TRAF3, TRAK1, TRAP1, TRAPPC9, TRIM14, TRIM2, TRIM26, TRIM56, TRIO, TRIOBP, TRIP11, TRIP4, TRIT1, TRMT10B, TRNT1, TROAP, TRPC4AP, TRPM7, TRPS1, TSC2, TSEN2, TSHZ2, TSLIG1, TSNAX, TSPAN11, TSPOAP1, TTBK2, TTC23, TTC28, TTC39B, TTF2, TTLL3, TUBGCP5, TXNDC16, TYK2, TYMP, TYW1, TYW1B, TYW5, UACA, UBA52, UBAP1, UBAP2, UBC, UBE2B, UBE2D2, UBE2D4, UBE2E1, UBE2E2, UBE2G2, UBE2H, UBE2J1, UBE2K, UBE2L3, UBE2R2, UBE2Z, UBE3A, UBR1, UBR3, UBR5, UBXN4, UBXN7, UCK2, UEVLD, UFM1, UGCG, UHRF1, UHRF2, UNK, UPF3A, UQCC1, UQCRC2, URB1, USO1, USP13, USP15, USP22, USP31, USP32, USP34, USP4, USP40, USP45, USP48, USP50, VASP, VAV2, VCAN, VCL, VEZT, VHL, VMP1, VPS13B, VPS26A, VPS26B, VPS29, VPS36, VPS37C, VPS39, VPS51, VPS53, VSIG10, VTCN1, VWF, WAC, WASF2, WBP1L, WBP2NL, WDPCP, WDR19, WDR20, WDR26, WDR45B, WDR59, WDR6, WDR70, WDR82, WDR90, WDR93, WIPI2, WNK1, WNK2, WRN, WWOX, WWP2, WWTR1, XBP1, XIAP, XKR6, XPA, XPNPEP3, XPO1, XPOT, XRCC5, XRRA1, XYLB, YAF2, YARS1, YEATS2, YIPF4, YME1L1, YTHDF3, YWHAQ, YWHAZ, YY1AP1, ZBTB20, ZBTB38, ZBTB4, ZBTB7C, ZC3H12D, ZC3H13, ZC3H14, ZC3H18, ZC3H4, ZCCHC7, ZDHHC11B, ZDHHC20, ZEB1, ZEB2, ZFAND3, ZFP90, ZFR, ZFYVE28, ZHX2, ZKSCAN1, ZMIZ1, ZMIZ2, ZMYM1, ZMYM2, ZMYM4, ZMYND8, ZNF106, ZNF107, ZNF121, ZNF141, ZNF160, ZNF207, ZNF235, ZNF251, ZNF254, ZNF26, ZNF292, ZNF331, ZNF33A, ZNF33B, ZNF341, ZNF345, ZNF347, ZNF385B, ZNF394, ZNF395, ZNF397, ZNF43, ZNF440, ZNF551, ZNF557, ZNF566, ZNF574, ZNF581, ZNF609, ZNF623, ZNF638, ZNF644, ZNF66, ZNF675, ZNF681, ZNF708, ZNF710, ZNF714, ZNF791, ZNF808, ZNF814, ZNF83, ZNF844, ZP3, ZSWIM5, ZSWIM6, ZZEF1

Column: 41467_2022_30299_MOESM5_ESM.xlsx-Fig_6a-Unnamed_0
Genes (596): AAK1, ABCA1, ABI1, ABL2, ACAP2, ACTN1, ACTN4, ACYP2, ADA2, ADAM9, ADAP2, ADK, ADNP, ADPGK, ADSS2, AFF1, AFF4, AFG1L, AGAP1, AGO2, AGPAT3, AHCY, AHCYL2, AK3, AKAP12, AKIRIN2, AKR7A2, ALDH7A1, AMD1, ANAPC5, ANK3, ANKDD1A, ANKLE2, ANKRD11, ANKRD17, ANKRD36C, AP1S3, AP3M1, APP, ARHGAP30, ARID1B, ARID5B, ARIH1, ARL15, ARMH3, ARPC2, ARRB1, ASXL1, ATAD2, ATF6B, ATM, ATP2A1, ATP2A2, ATP2C1, ATP6V0A2, ATXN2, B4GALT5, BABAM2, BACE2, BCAR3, BCL2, BCL2L13, BCR, BDH1, BIRC6, BMP2K, BPTF, BRCA2, BTN3A2, C22orf23, C3orf62, C6orf89, C9orf78, CACNA2D1, CAMK1D, CAMSAP2, CAST, CBFB, CCAR1, CCDC69, CCDC92, CCT2, CD109, CD53, CDC27, CDC42BPB, CDC42SE2, CDH11, CDH3, CDK13, CDK19, CELF2, CELSR1, CFAP92, CFLAR, CHD9, CHPT1, CIAO1, CIITA, CLIC4, CLMN, CLN5, CLTC, CNOT2, COL4A2, COL5A2, COL6A2, COP1, CRISPLD2, CRYBG1, CTBP2, CTDSPL, CTSS, CTSZ, CUX1, CYBA, CYP20A1, CYTH1, DAPP1, DCAF10, DCAF4, DCAF7, DCLRE1C, DEF6, DENND1B, DENND5B, DHTKD1, DMC1, DMXL2, DNAH17, DNAJC5, DNM2, DOCK1, DPY30, DPYSL3, DRC8, DSG3, DSN1, DUSP16, E2F3, ECPAS, EFCAB13, EFNA5, EHMT1, EIF2AK2, EIF3I, EIF4G3, EMC3, EMP1, ENSA, EPB41L2, EPHB3, EPSTI1, ERRFI1, ESYT2, ETV6, EVA1C, EXT1, EZH2, FAF1, FAM168A, FANCL, FBLIM1, FBXO11, FBXW11, FDPS, FGD4, FGFR2, FN1, FNDC3B, FOSL1, FOSL2, FOXN3, FOXO3, FRMD4A, FRS2, FUT8, GALNT17, GAPVD1, GATAD2B, GCNT1, GINM1, GLCCI1, GLIPR2, GNAQ, GNB1, GNB4, GNPAT, GOLGA4, GOLPH3, GPR132, GPR155, GPRC5A, GPSM2, GPX4, GRIPAP1, GSK3B, GSN, GSTO2, HAUS2, HDGFL3, HELZ, HERC4, HGSNAT, HK1, HM13, HNRNPC, IDH2, IGF2BP2, IGF2R, IKZF3, IL12RB2, IL6R, INSR, ISG20L2, ITCH, ITGAX, JAK1, JMJD1C, JPH2, KANK1, KANSL1, KANSL3, KAZN, KIAA0232, KIAA1614, KIF13A, KIF18B, KIF1B, KIF26B, KIF3C, KLHDC4, KLHL22, KLHL24, KMT2E, KPNA1, KPNA6, KPNB1, KRT19, KRT7, LASP1, LAX1, LCP2, LGR4, LPP, LRRFIP1, LSM14A, LTBP2, LUC7L, LUC7L3, LYN, LYRM2, MACF1, MAGT1, MAML3, MAP7, MAPK1IP1L, MAPK8, MARK3, MBD5, MBOAT1, MBTD1, MCU, MDFIC, MDM2, MED22, MEF2A, MEIS3, MELTF, MEMO1, METTL22, MFSD11, MICAL3, MICU1, MIEF1, MIS18BP1, MLLT6, MON2, MRC2, MRTFA, MRTO4, MSI2, MTBP, MTHFD1L, MTRFR, MYO1C, NABP2, NALCN, NASP, NAV2, NCAPG2, NCKAP5, NCOA1, NCOA3, NCR3LG1, NDRG1, NFAT5, NFX1, NHSL1, NINL, NIPAL2, NLRP1, NOL10, NOL9, NPAS2, NRG1, NSD1, NSD2, NSMCE2, NUCKS1, NUP153, NUP62, NUP88, NUPR1, NUTM2G, OLA1, P2RX4, PAFAH1B1, PAICS, PAPSS1, PARD3, PBX1, PCED1B, PCSK7, PCYT1A, PDE7A, PDK1, PDLIM5, PDLIM7, PDXK, PFKFB3, PGS1, PHACTR4, PHF3, PHLDB2, PHYKPL, PIAS1, PIP5K1A, PITPNC1, PKNOX1, PLAUR, PLCG2, PLEKHG1, PLEKHG3, PLS3, PLSCR1, PLXDC1, PLXDC2, PLXNC1, PMS1, POGZ, POLB, POLR1E, PPIL6, PPP1R37, PPP3CA, PPP4R3A, PRICKLE1, PRKCE, PRKD2, PRPSAP1, PRR11, PRRC2B, PRXL2A, PSME4, PSPC1, PTK2, PTK2B, PTPN12, PTPN14, PTPRJ, PTPRK, PTPRS, PUM1, PUM2, QSER1, R3HDM2, RAB10, RAB11FIP1, RAB11FIP3, RAB1A, RAB7A, RABGAP1L, RAC1, RAD51B, RAD51D, RAI14, RAP1B, RAPGEF1, RAPH1, RASA2, RBBP4, RBM3, RBM47, RBM5, RBM6, RBM8A, RCAN1, RCL1, RCOR1, RDX, REPS1, RERE, RFC4, RHOT1, RIN2, RMC1, RNF115, RNF149, RNGTT, RNPS1, ROR2, RPL23A, RPRD1B, RPRD2, RPS19, RPS20, RRP7A, RSBN1L, RSL1D1, RUFY3, RUNX1, S100A2, SAMD8, SAMHD1, SANBR, SARS1, SASH1, SEC11A, SEC24B, SEC31A, SEMA4B, SEPTIN6, SETDB1, SETX, SFMBT2, SH2B3, SH3BP2, SHC4, SLC20A2, SLC23A2, SLC25A16, SLC25A36, SLC25A37, SLC25A45, SLC26A3, SLC2A3, SLC35F3, SLC43A3, SLC49A4, SLC7A6, SLCO5A1, SLFN13, SMARCA4, SMC5, SMYD3, SNAPC4, SNX29, SNX6, SORBS2, SOS1, SPATA7, SPATC1, SPG7, SPIDR, SPPL3, SPSB1, SRSF10, SSR3, ST3GAL1, ST6GAL1, ST6GALNAC2, STAG1, STAM, STAT3, STK3, STRN4, STT3B, STX12, STX16, STXBP1, SUGP2, SULT1A4, SVIL, SWAP70, SYCP3, SYMPK, TAPBP, TARBP1, TARS1, TATDN1, TATDN3, TBC1D15, TBL1XR1, TCEA1, TCF7L2, TDG, TET3, TFDP1, THRA, TIAL1, TIAM1, TIMP2, TMC4, TMCC1, TMEM245, TMOD2, TMPO, TMT1A, TMTC2, TNFSF10, TNRC18, TNRC6B, TNS3, TOP6BL, TOX, TPCN1, TPM4, TRAF3, TRAP1, TRAPPC9, TRIM56, TRIO, TRMT10B, TSEN2, TSPAN11, TTBK2, TTC23, TTLL3, TYK2, TYW1B, UBA52, UBAP1, UBAP2, UBE2B, UBE2D2, UBE2E1, UBE2E2, UBE2G2, UBE2K, UBE2R2, UBR5, UBXN4, UHRF1, UPF3A, USP13, USP15, USP31, USP34, USP48, VEZT, VHL, VMP1, VPS29, VPS51, VTCN1, WAC, WBP1L, WDR93, WIPI2, WNK1, WWOX, WWTR1, XPA, XPNPEP3, XPO1, XPOT, YAF2, YIPF4, YME1L1, YWHAZ, ZBTB4, ZC3H18, ZDHHC20, ZEB1, ZFR, ZFYVE28, ZHX2, ZMIZ1, ZMYM2, ZMYM4, ZNF106, ZNF141, ZNF160, ZNF207, ZNF26, ZNF395, ZNF557, ZNF581, ZNF609, ZNF623, ZNF638, ZNF808, ZNF814, ZNF83, ZSWIM6
